Source: Rummagene, which extracts columns of genes from supplementary tables. Genes are given as human symbols even where the study used another organism, and not in the table's order.

Genes (25): METTL17, UBE2K, MFN1, PPP6R3, EIF4G3, LRP5, TMLHE, PCNX2, KIF11, NBAS, ATP5F1B, GAB1, CHST15, TUSC3, KMT2C, USP3, DZANK1, SOBP, ATAD3B, TTC7B, SMC3, KIAA1328, ITGB3BP, STIL, RAPGEF5
Column: main.nxml--Gene_ID
Caption: regulation patterns of the significantly altered circRNAs along with the significantly altered parental genes (**Table 2**)  Both Significantly Changed circRNAs and Parental Genes (p values < 0.05)ENSG00000148925ENSG00000130449ENSG00000118454ENSG00000071564ENSG00000148468ENSG00000149187ENSG00000172939ENSG00000067798ENSG00000031003ENSG00000011275ENSG00000136068ENSG00000143398ENSG00000163378ENSG00000055483ENSG00000130956ENSG00000020577ENSG00000128708ENSG00000160410ENSG00000178974ENSG00000101187ENSG00000130816ENSG00000102781ENSG00000196576ENSG00000101752ENSG00000110367ENSG00000117115ENSG00000143674ENSG00000101161ENSG00000167632ENSG00000142192ENSG00000105939ENSG00000197785ENSG00000160072ENSG00000182022ENSG00000104723ENSG00000142856ENSG00000136237

Genes (37): MIB1, BRWD3, MAPKAP1, FOSL1, EGR1, GON4L, BAZ1A, LRP5, ABCC4, SIN3A, ABCC1, USP14, DBNDD2, CBL, MTCL1, PAFAH1B1, MOB1A, SRSF1, CDCA2, SMCHD1, SFMBT2, VAPB, GBE1, NCOA1, EPB41L2, VMP1, FANCA, TEX10, SLC25A13, KIF11, HINFP, TRIM11, SPAST, MEGF6, GSK3B, TNFRSF10B, VASP
Column: main.nxml--mRNA_ID

Genes (37): HABP4, PRPF6, FAM171A1, ATAD3A, DNMT1, APP, CHST15, PIP5K1A, TCF3, RAPGEF5, ZSWIM6, CELF1, SLCO4A1, PLXNB2, EOGT, HAT1, SHKBP1, TRAPPC9, SAMD4A, MAP3K21, ANKRD13C, PADI2, BTBD10, OXSR1, MIB1, USP36, TUSC3, RNF216, ITGB3BP, FAM13B, ATAD3B, NAV3, DDX6, ZC3HAV1, FBXO34, FLNB, KATNAL1
Column: main.nxml--mRNA_ID_1

Genes (546): GID8, SKA1, CDV3, PEX5L, VAMP4, FAABTP, RAB40B, PTPN4, GSK3B, DENND6A, OSBPL8, TMOD3, CDK6, EEF2K, NUDT21, TMPO, ZNF430, ALDH1L2, CEP162, PDE3B, BTBD10, USP38, CTSK, PDE4D, IDE, RIPK1, APPL1, TTPAL, PIGV, NAA50, IL17RD, WRN, RCN1, EXD2, ACTR3B, GRSF1, TXNL4A, CCDC127, ZNF431, CCNY, TLNRD1, ODC1, CAB39, LAMTOR3, PPP2R3A, SERP1, ZNF680, ZNF396, OLA1, AKT3, PLOD2, TTLL7, EIF4B, FBXO9, SLC35F5, DLD, ASB1, ADAMTS5, FYTTD1, KCTD10, UMPS, ZC3HAV1, RMND5A, GOLPH3L, FERRY3, OSBPL3, SLC67A2, CLDN12, AEBP2, NUBPL, GOPC, PRKCA, ZNF85, E2F6, ZBTB39, UXS1, CHMP2B, STAC, TMEM131, TMEM168, SOX4, CRK, PTGES3, KIF11, CCDC126, MAPKAP1, ELL2, LMCD1, B4GAT1, ZNF417, TRAM1L1, PIK3C2A, CCDC6, PANK3, MAT2A, SUB1, NXT2, FAM13B, RNF141, TMOD2, PSD4, SIK2, SRD5A1, MEGF11, RAB5A, ARL8B, PXMP4, FECH, MYO5C, TRMT10C, KIAA0232, RASSF3, PM20D2, KPNA3, UBLCP1, MSL2, SLC35A5, FAM135A, HOXB7, CCDC117, TGS1, TGFBR3, ZNF225, PHF3, TSC1, UBR3, GALNT7, VAMP7, FERMT1, TBPL1, MAP9, TRAPPC8, LPCAT1, ERCC6L2, PLA2G12A, PTCD2, DSEL, ANLN, ATPSCKMT, UGT8, EBPL, ARL5A, CXADR, GTF2H1, SBNO1, HNRNPR, SAMHD1, SLC30A4, CENPU, PPP6R3, TRMT5, PGRMC2, SETD7, FIZ1, HINT3, TENT4A, ATP5F1E, ZNF304, GAB1, RRAS2, PAFAH1B2, EIF2AK2, CSTF1, CNOT6, ARSB, TAF4, PKD2, EFNB2, MDFIC, RNFT1, CUX1, DTWD1, AP1M1, APH1B, LLPH, NFE2L3, SH3D19, NPY1R, ST7, SPC25, SLC35D1, VDAC1, SGPP1, ATP8A1, ARPP19, MCC, DBF4, ARL14EP, PANK1, SSR1, MTMR9, DIMT1, CUL3, HOXC13, CAPZA1, JAM3, HDHD5, ASAH1, CDC25A, ACOX1, LSM11, GDAP1, USP13, BLOC1S5, YWHAH, SLC30A9, KIF18A, MOCS3, WIPF3, PKNOX1, ELF1, MSI2, PNPLA8, BRIP1, KLHL5, FAM107B, LRRC28, TNKS, PLXNC1, UBA5, NSUN4, DERL2, COIL, HMGN3, GPATCH2L, SLC10A1, INPP4A, PIK3CA, ERP44, FBXO30, ZNF551, RGS2, ALG6, TCEANC2, ARHGAP32, ZMAT3, MCM8, ASF1A, EIF5, MTREX, DTD2, TRA2A, COX18, ELOVL5, DGKH, AKAP11, USP22, SNAP23, SHPRH, ATP13A3, FGFR1OP2, SECISBP2L, TEF, AGPS, MESD, DCUN1D1, PRSS12, CHST10, NIPAL3, KCNT2, SCO1, CRBN, BNIP2, SPTSSA, SPRTN, NBN, USP25, RAB2A, KIF23, SGK1, DCK, SNRPF, MBNL1, TMTC3, ETNK1, ZNF510, RNF149, TMED2, HSPA4L, CMTM6, RC3H1, PARP8, YIPF4, GCLC, AASDHPPT, TSLIG2, RPP14, AMMECR1, WASL, G2E3, TRA2B, SIAE, COX11, HPRT1, SRSF6, GMCL1, C21orf91, RNF38, ITGB8, ZNF416, IREB2, BTBD7, SACK1D, SP4, ROCK2, KCNJ2, CNIH1, FBXO33, KLF7, SLC41A2, AP1G1, LMAN1, SYNJ2BP, PIK3C3, TMEM260, MBD2, PRKAG2, PSMA4, ACER3, SKA3, ALCAM, UFM1, AP5S1, NOL11, MAD2L1, ZC2HC1A, TRPM7, ENPEP, CCNJ, RAP1B, SIKE1, SNIP1, PDCD4, AKTIP, LARP4, CRIPT, STRN, CHRAC1, TPMT, DMAC2L, FKTN, DNAJC13, C18orf54, AKAP7, EHHADH, RFTN2, STT3B, TMEM65, RBSN, PIK3R3, NDUFS6, ZNF391, RNF138, SC5D, PCF11, CPEB3, CP, TIPIN, CCDC88A, THAP12, PPID, FDX1, MYO5B, OSTM1, FZD1, CKAP2, SLC12A6, LHX4, LRRC58, HSDL1, BET1, STK17B, BBS7, SEH1L, ESCO2, TERF1, CGGBP1, APPBP2, NMI, MLYCD, RHOQ, PPP2R5A, MIB1, PCYOX1, WAPL, PDCL, SLC7A11, HUS1, SOCS5, ZNF507, MEMO1, PCNP, KIAA0513, HERPUD2, ZNF614, CDC27, SUPT3H, HAUS3, ALG2, UBE3A, AP3B1, PAIP2, ACTR6, ACSBG1, GNAQ, KDELR2, HELLS, DERL1, RAB27B, TIMM21, ATF1, DCAF10, ZKSCAN3, ZBED4, ARF4, RNASET2, NACC2, ERI1, KCNJ16, CDK17, PI4K2B, SGO1, RALA, PARP11, SARAF, TWSG1, PGRMC1, HEMK2, UBA2, CERK, PLAGL2, ADAMTS15, TVP23B, CSNK2A1, RELCH, AQP11, SLC30A6, GOLT1B, POLK, SPRING1, MED21, GTPBP10, ZCCHC9, IFNAR1, KANSL1L, ALG13, CDC50A, OTULIN, GTF3C3, FAAP24, ZDHHC2, PLLP, HIPK3, KRR1, HACD3, CCNF, C8orf48, ALG10B, ZNF175, POLR2M, PPM1E, PRKCI, RIF1, RAB10, LUC7L, PWWP2A, TRIM59, PHAX, ZNF613, FAM241A, ZNF24, ZNF214, LFNG, UBE2K, ITGA2, PHIP, CLTC, ABCC9, ZSWIM3, KMT5B, RAP2A, NUDT12, SHTN1, GINS1, ZNF91, SPPL2A, ORC4, MBOAT2, MMP16, ZC3H14, YY1, IGF2BP3, MTCH2, SPCS2, NETO2, PPP1CB, SASS6, SPRED1, CDADC1, NRBF2, KRAS, RUFY2, AP5M1, NARS1, SEMA3A, PRKX, RAB22A, SOS2, DNAJB1, ITGAV, NCOA1, PDP1, TRPS1, VPS26A, RRM2B, ETAA1, CCT6A, DSTN, ZNF264, USP31, PUM1, RB1, DSC2, NDFIP2, MRS2, GNB4, ICE2, TAOK1, RAB21, LIFR, MDM2, SMAD2, SLC25A13, MARCHF7, ZNF426, DEPDC1B, USP6, PDE8B, BCAP29, TMEM33, SMARCA5, WDR37, N4BP1, ZFR, HNRNPH3, PRKAR2A
Column: mmc4.xlsx-Sheet1-Unnamed_6
Caption: our miRNA sequencing data (unpublished data), we constructed a whole circRNA-miRNA-mRNA transcriptional regulatory network (**Tables S5**)  Table S5. circRNA (Down)-miRNA (Up)-mRNA (Down) Regulatory Network Analysis

Genes (609): FBXO41, CANX, PKD1, LDHA, BCAM, SMAD7, TANGO6, TUBA4A, C11orf24, TNS3, BRD4, ARF3, WHRN, GRK2, MPP2, NPTX1, ITPRIP, TNFRSF10B, PLPPR2, HDAC10, RAVER1, FDFT1, HOXB8, ARHGEF5, NAT10, DHTKD1, SNW1, GEMIN2, CDK2, VASP, MATCAP1, FLYWCH1, PPP1R3C, QPCTL, DIAPH1, CLDN1, WSB1, JPT2, RRBP1, NUP155, SLC7A5, KRI1, SPAG7, SSR2, DCAF15, BCL2L12, RIN3, ICAM1, VEGFA, CSRNP1, OPA3, POU5F1, PIN1, CYP24A1, JUND, EVI5L, UNC119, STARD4, PRKCG, VMP1, SPAG9, FHOD1, MTCL2, ZNF710, CTTNBP2NL, TFAP4, TIPARP, SLC2A11, CAPN15, DNM1L, IRF1, DLST, PLD2, ATP5F1D, BTBD2, SIRT6, SLC4A7, CSRNP2, MYH9, ATF7IP, AIFM1, EDEM1, FOSL1, NICN1, CBX7, SERTAD2, ANXA11, ASXL1, ZNF700, JADE1, SLC2A3, KIF22, ARRDC2, YEATS2, SDF4, ARHGDIA, ATE1, STARD9, KLF3, ARHGEF17, MAU2, BCAR1, NDUFA10, METTL16, BTG2, ZSWIM4, TUBG1, CORO1C, CAV2, MIDN, EGR1, PKMYT1, ACVR1B, RHBDF1, OGFR, PIAS4, CARD10, GTPBP2, GIT1, NDST1, CSPG4, CALCOCO1, DBN1, SLC27A1, CIC, NINL, ALDH4A1, AFF4, KRT80, EHBP1L1, CEP164, EFNB1, WNK2, OSMR, UCP2, FXR2, CREBBP, ST3GAL3, FNIP1, CAMSAP2, POLA2, CAPRIN2, AXL, PHTF2, SLC35A2, NCKIPSD, NAB2, EPAS1, HES1, PLOD3, DAG1, TGFA, PLEKHG2, GAA, ABR, NSFL1C, YBX3, TMEM140, PGAP6, RFX1, RUNX1, TRIM8, DENND3, ZNF324, DVL2, PML, FOSL2, SS18, SAP30BP, POLR3D, NLGN2, ANGEL1, CAP2, FOXRED1, RNF44, ZNF800, HDAC7, PLCG1, PMEPA1, SLCO4A1, IRF2BPL, MAN2B2, TRAF4, GOSR2, GLIS2, WHAMM, AKNA, MARCHF4, DPF2, JAG1, GTPBP1, NID1, CHMP7, GPSM1, FCSK, STRN4, HCN2, ITGA3, RTCB, RND3, FGF2, RAB11FIP5, OBSCN, ZNF500, ABHD11, KLF16, MCM2, MN1, ATXN7, CLASRP, IGHMBP2, MMP14, TTYH3, ZNF337, DUSP16, CXCL8, AHDC1, ATF2, CDCP1, SOX9, SLC50A1, MTFP1, TNFRSF13C, ARID3A, KAT2A, TPM1, CASC3, SLC2A4RG, ACSS2, WWC1, SH3RF1, CCDC47, CEBPB, TMED4, CPEB2, MICALL1, CDH2, OAS3, FNBP4, NFATC1, CTSD, SIPA1L3, PFKFB4, NOCT, MCM5, REEP4, TMEM214, TEX13B, NFKB1, RTL8C, CDC25B, HDAC5, SMAD6, KCTD13, VAC14, FSTL3, FGF18, NOL3, CDT1, ARAF, MAX, HIP1R, SCML2, FANCE, CGN, NUMBL, ITGA5, GPC1, DIDO1, RABGEF1, DHX35, GPC2, BCL7A, DDX56, ANO10, TNFAIP3, CBX1, KAT7, AHNAK, ARHGAP1, LRFN1, EIF4A1, HILPDA, ARHGAP33, PIK3IP1, ZFAND3, FGFRL1, PDZD4, TNFSF9, C8orf58, NECAB3, MXI1, RHPN2, GSS, ADAMTS10, ENKD1, MAST3, NFKBIE, PPARGC1B, MFN2, PAPOLA, KLHL18, PLIN2, STX1A, MNT, ELK1, TRIM62, KLC4, STAT3, TACC2, MON1B, SAMD4A, PROSER2, ENSA, TMEM145, MSH6, SYMPK, POLM, NOL6, INPPL1, OXSR1, FAHD2A, ZFAND5, MGRN1, NAMPT, ENO2, PHLDA1, CORO7, ZNF343, SNAPC2, SLC38A7, NSD2, CYP2S1, URB2, ARHGEF40, ADM, ZCCHC14, REEP2, SIX4, UBALD1, HBEGF, MAP3K10, THOC3, MAPRE3, EHD4, CDC34, CYP26B1, SLC25A39, THBS1, REXO1, BHLHE41, BCORL1, MKNK2, KDM4B, DHODH, ZHX3, PIGT, ARHGEF28, IRAK2, TFEB, BAG4, SDC1, ASPSCR1, TNFRSF10A, CELSR2, KIF3C, SIDT2, PABPN1, PPP1R18, CDKN1A, SLC17A7, TAB1, B3GAT3, CEP120, BNIP1, PEX16, SHPK, MYBL2, MGA, YPEL2, KMT5C, TRIM11, GFOD2, MICB, FUS, TNFRSF10D, AXIN1, COQ10B, CLDN15, LDLR, PLEKHA5, SREBF1, GRPEL1, ARHGEF2, TRIM7, GYS1, LRP12, MAPKAPK2, GSE1, PDXK, DNPEP, AKAP8, PATL1, CCNE1, CSNK1G2, ARL1, FBXO17, MCAM, CDIPT, MAP2K2, DGKD, IMPA1, SLC12A7, TELO2, RETSAT, LIF, TM4SF1, DAPK3, PLEK2, SPG21, PHC2, FEM1C, USP36, ACTN1, AP3M2, RAB3A, ESPL1, CLIP2, MALL, SORBS3, PNN, PIEZO1, BHLHE40, FAM234B, ATP6V0B, CIT, GARRE1, DNAJB5, NIPAL4, KLF10, PIK3R2, FASTKD4, SIX1, MFGE8, XPC, SIAH2, JMJD6, CDC42EP1, ENO1, APLP2, KCND1, MAPK12, PCBD1, CTDP1, AMOTL2, PATZ1, TMEM184A, ATP6V1E1, ADAM11, P4HA1, FASTK, PLBD2, NAT14, VEZT, SIN3B, CHD5, PSMD3, CNN2, TLE5, KCNN4, TRIP10, MEGF6, RNMT, INF2, LTBR, FAM219A, MVK, HMGA1, TINAGL1, TCF3, UNC93B1, HEMK1, COQ8B, HERC2, AKAP12, GLOD4, PCLAF, TANC1, BCL3, ISG20L2, GRB7, ZC3HAV1L, PRRC1, CNOT8, CPNE7, P3H1, ZNF141, BCL9, RBM6, MRC2, MRPL17, HSPBAP1, ELL, PRDM5, NECTIN2, DDX11, ARRDC3, BAP1, LZTR1, SLC16A7, GALNS, PDLIM2, PTPRH, AJUBA, PARP6, GOT2, HAUS5, CELSR3, RARA, AGAP2, STC2, SRF, INHBA, NEDD1, RAB24, BMERB1, SCARB2, TLCD3B, KMT2D, SNAI1, RAF1, PMM1, LIMD1, STK10, LANCL1, SSH3, FOXJ2, LRCH1, TRAPPC10, SERPINE1, ETV1, IL27RA, CBL, NACC1, EFNB3, ARFIP2, RMDN3, KDM6B, PAPLN, TRIM9, MXD1, ZNF317, BTG1, ACAA1, RSRP1, MIER2, PI4KA, RANBP3, PDXP, RBM19, KLHL26, PCNX2, GABARAPL1, TNFAIP1, GPRC5A, MARK4, BOD1, USP37, FKBP15, IGF1R, RELT, DNASE2, SESN2, INSIG2, SLFNL1, MED15, PXN, DISP2, LUC7L3, SHANK3, CHST12, SEMA3C, VPS37C, PPFIA4, CLCF1, NUP210, PSMC4, DLC1, DDX54, KHNYN, ITPKC, GMIP, WDR62, SF3A2, CD70, LONP2, NNT, ZSWIM6, RNF215, CASP2, CLIP1, PCDHGC3, SNAPC4, COL6A2, MAP4K2, NR4A1, RBM33, ZC3H3, CNTNAP1
Column: mmc5.xlsx-Sheet1-Unnamed_6
Caption: data (unpublished data), we constructed a whole circRNA-miRNA-mRNA transcriptional regulatory network (Tables S5 and **S6**)  Table S6. circRNA (Up)-miRNA (Down)-mRNA (Up) Regulatory Network Analysis

Paper: PMC6258830
